Gene lists read by software from the paper's tables and supplementary files (Rummagene). Names were converted to human gene symbols, whatever the organism studied; row order is not kept.

Genes (318): CHD8 ESRRA NR2C2 SOX2 FOXP3 KAT2B RARA RFX5 TERF2 ETV1 FOXK1 KDM1A WWTR1 TCF7L1 FOSL2 CREBBP KDM2B TET2 RBP2 FOXO1 GABPA JUNB ATF1 SMARCC1 TCF21 STAT2 HOXC9 GATA3 TEAD1 GRHL2 EGR1 MAZ BRD4 RBL2 SUMO2 RAG1 CHD7 HNF4G MXI1 SIN3A FOXA1 VEZF1 NR3C1 LMNB1 HOXA9 CEBPA CBFB MED12 SF1 CDK2 HSF1 PIAS1 ELK1 CEBPB CBX8 HDAC1 SIX5 SETDB1 RUNX1T1 MAX FLI1 ARID3A PHF8 GTF2B EHF ERCC6 SMARCA4 KDM5B ELK4 RUNX1 MYB SMC1A VDR CDK7 PDX1 BRD2 CHD1 RBBP5 HEY1 CBX7 IRF4 H2AX TRIM28 IRF3 HOXB13 ATF7 IRF5 HSF2 EP400 SRC NCOR2 HDAC2 MBD3 NFYA NCAPG CDK9 NANOG XBP1 HDAC6 RYBP MYH11 GTF2I SREBF2 MYBL2 MAFF SNAI2 THAP11 E2F4 XRN2 CBX3 BCL6 PAX5 PML TP73 MECP2 NR1H2 IKZF1 ELF5 KDM3A MBD2 DNMT3A PPARG BRD3 TBL1XR1 CBX5 TAF1 NR2F2 SNAPC4 BCL11A SP2 TERF1 TAL1 E2F6 HCFC1 EPAS1 PRDM1 SCML2 GATA2 KLF11 CUX1 STAT5A SMARCC2 KDM5A POU2F1 EHMT2 EGR2 SOX17 JUN NFIC RBPJ KAT5 LMO2 MYC FOS TFAP2A BRF2 ASH2L TEAD4 POLR3G SALL4 FOXO3 RCOR1 MAFK GATA4 LHX2 CTNNB1 BRCA1 YY1 SRF SREBF1 STAT6 SNAPC2 JMJD6 NR5A2 ZBTB33 POLR2B NSD2 OGT SPIB EZH2 NOTCH1 SMAD4 BCL3 ESR1 NR2F1 NFYB DNMT1 HNF1B SMAD2 CENPA NRF1 HNF4A RING1 TTF2 USF2 NFE2 EMX1 TP63 EBF1 CBX2 SMAD3 NR4A1 ATF2 RARG USF1 FOXM1 PAX6 EZH1 GATA6 FOXP1 ELF1 CDK8 BDP1 SOX9 EOMES HIRA SMAD1 SMC3 HDAC3 INTS11 LYL1 BACH2 ETS1 PBX1 TP53 KDM4C KLF4 TCF7 HOXB7 WDR5 TBP RB1 JUND RFX2 DYRK1A LMNA E2F3 RXRG ATF3 AFF4 KDM5C YAP1 PAF1 TFAP2C FOXP2 SAP30 JARID2 CHD2 BHLHE40 KLF5 PBX3 MEF2C SUMO1 SSRP1 POLR3A BACH1 STAT4 TCF7L2 TCF12 NIPBL BMAL1 MEF2A ARNT CIITA MEF2B IRF1 BRF1 POU5F1 ELL2 PAX3 ERG SOX4 SIRT6 LEF1 PRKDC SFMBT1 BATF MITF ASCL1 FOSL1 RXRA MAF HIF1A MEIS1 EED FOXA2 POLR3D STAT5B RELA BRD1 PPARD AR STAT3 ADNP EPO KDM6B STAT1 ATF4 EPOP TAT SFPQ SPDEF GTF2F1 ZBTB17 GATAD1 UBTF HOXC11 BMI1 RNF2 LIN9 SUPT5H NFATC1 CDX2 E2F7 JMJD1C GREB1 SMARCB1 E2F1
Column: 41598_2022_14323_MOESM6_ESM.xlsx-Sheet1-Table_S5_List_of_transcription_factors_and_their_co-expression_relationship_with_IRGS_genes
Caption: of these 11 genes with 318 known TFs from the Cistrome program (http://cistrome.org/) (Table **S5**)  Supplementary Table S5

Genes (173): FOSL2 FOXP3 GTF2B BDP1 ELF1 CHD8 RFX5 SRF ELK4 SP2 MEF2A PIAS1 KDM5A ESRRA ATF2 BRCA1 SNAPC2 MAX SMARCC2 FOXO1 RYBP CDK2 RBPJ STAT5A EZH1 GABPA TAF1 KAT2B BCL6 SUPT5H CHD2 PRDM1 BRD3 FOXP1 ATF1 RELA ETS1 CHD1 STAT5B BRD4 BRD1 PPARD AFF4 KLF11 PRKDC TAL1 POLR2B RB1 ZBTB33 DNMT1 CBX7 TET2 MECP2 WDR5 YY1 YAP1 JARID2 PML NFATC1 HCFC1 MITF IKZF1 CREBBP BACH2 STAT3 MAF KDM2B FOS ERG PAF1 HIF1A STAT1 MED12 FOXM1 GATA3 EGR2 IRF4 EOMES SUMO2 MEF2C SMAD3 H2AX KDM5C SCML2 KDM1A ERCC6 VEZF1 TEAD4 SMARCC1 JMJD6 TBL1XR1 TCF7L2 NOTCH1 TRIM28 FLI1 SFMBT1 IRF5 BACH1 IRF1 CIITA GATA2 RARG POLR3A SUMO1 CENPA HOXC11 LMO2 EP400 RBL2 GRHL2 SNAI2 LYL1 JMJD1C ARID3A KDM5B E2F7 EED EPAS1 FOXO3 BMAL1 ATF7 MBD2 NR5A2 MYH11 NRF1 SMC1A TCF7 TCF21 FOSL1 STAT2 TFAP2A RUNX1T1 RNF2 BCL3 XRN2 LMNB1 SMC3 STAT4 SSRP1 TEAD1 GTF2I E2F4 KDM3A TCF12 ADNP NIPBL KDM4C CBFB NR2C2 CBX5 NR3C1 LEF1 SMAD4 UBTF NFIC EBF1 NCAPG PAX5 SIN3A POLR3D WWTR1 RCOR1 CEBPB DYRK1A NCOR2 RBBP5 CBX8 SF1 NFYA ELL2 POU2F1 RUNX1 FOXA2
Column: 41598_2022_14323_MOESM6_ESM.xlsx-Sheet1-Unnamed_4
Caption: of these 11 genes with 318 known TFs from the Cistrome program (http://cistrome.org/) (Table **S5**)  Supplementary Table S5

Genes (11): NMI ADM NMUR1 SEMA4D SERPINE1 PSEN1 GPC3 PTPRE SPHK1 PVR IL7R
Column: 41598_2022_14323_MOESM6_ESM.xlsx-Sheet1-Unnamed_5; 41598_2022_14323_MOESM5_ESM.xlsx-Sheet1-Table_S4_Multivariate_Cox_analysis_stepwise_regression_for_the_construction_of_an_IRGS; 41598_2022_14323_MOESM9_ESM.xlsx-Sheet1-Table_S8_The_correlation_of_FDA_approved_drugs_Z_scores_with_the_IRG_expression_values
Caption: of these 11 genes with 318 known TFs from the Cistrome program (http://cistrome.org/) (Table **S5**)  Supplementary Table S5

Genes (200): AHR NAMPT ADRM1 CD40 PTGER2 IL7R SLC28A2 CCL2 PSEN1 MYC PVR FPR1 NFKB1 ABI1 HAS2 CSF3 SLC31A2 TNFSF10 LCK TNFAIP6 IL2RB CSF3R GPR132 BDKRB1 CD69 ATP2A2 CD82 SLC1A2 CYBB AQP9 CD55 CXCL10 CCL24 KLF6 MMP14 MXD1 ADGRE1 NLRP3 SPHK1 RGS1 EMP3 HIF1A TACR3 IL1R1 KCNA3 IL12B NMI RTP4 PLAUR CCR7 ITGA5 ICAM1 VIP IFNAR1 CXCL9 RIPK2 OSMR TIMP1 CXCL6 TNFSF15 IFNGR2 DCBLD2 SERPINE1 SELENOS IRF7 SRI RNF144B ACVR1B CXCL11 PTPRE RHOG TLR3 ITGB8 P2RX7 IL10 IL1B TNFRSF9 EBI3 RAF1 CCRL2 MSR1 SLC4A4 F3 NOD2 INHBA EREG GABBR1 NDP PDPN C5AR1 BTG2 IL18 LYN MET PROK2 CCL5 TNFSF9 TLR1 NPFFR2 LY6E SLC11A2 ITGB3 BEST1 CXCL8 IRF1 OPRK1 LTA EDN1 APLNR CD48 OSM C3AR1 SCN1B PTAFR AXL IL10RA KCNMB2 SLAMF1 CCL17 CCL7 CCL20 LAMP3 NMUR1 SGMS2 IL18RAP LIF IL6 ATP2B1 NFKBIA GP1BA MEP1A CCL22 HPN BST2 SLC7A1 EIF2AK2 CX3CL1 IL1A PCDH7 P2RX4 TLR2 GCH1 CD14 TPBG ABCA1 PIK3R5 FZD5 CLEC5A SLC7A2 RASGRP1 SELL SLC31A1 GPR183 IL4R IL15 RELA CXCR6 SEMA4D SELE KIF1B HRH1 CALCRL ROS1 LDLR IL15RA GPC3 CSF1 TAPBP ADORA2B SCARF1 IFITM1 HBEGF PTGIR CD70 TNFRSF1B ACVR2A MARCO FFAR2 CDKN1A IRAK2 STAB1 P2RY2 CHST2 CMKLR1 IL18R1 GNAI3 MEFV ICOSLG OLR1 ADM TACR1 GNA15 PDE4B KCNJ2 ATP2C1 LPAR1 LCP2 PTGER4 RGS16 ICAM4
Column: 41598_2022_14323_MOESM3_ESM.xlsx-Sheet1-Table_S2_The_list_of_inflammation_related_genes_IRGs
Caption: visible in Table S1. 200 IRGs were collected from the GSEA website (http://www.gsea-msigdb.org/gsea/index.jsp) (Table **S2**)  Supplementary Table S2

Genes (81): PTGER2 SLC7A2 DCBLD2 GNAI3 MXD1 OSMR BTG2 BDKRB1 EREG ICAM1 IL7R CDKN1A CCL22 KCNA3 PVR CX3CL1 CCL7 NFKB1 MYC ROS1 ATP2B1 SLAMF1 FPR1 CXCL11 HAS2 SLC28A2 TLR2 MMP14 ADM GNA15 NFKBIA NMUR1 HRH1 GP1BA CD48 GPC3 INHBA SCARF1 SERPINE1 LAMP3 CD55 ICAM4 CXCL10 RAF1 LIF PCDH7 CCR7 PTPRE ITGA5 TNFSF15 HPN NDP RASGRP1 LCK NMI AQP9 IL1B PTGER4 CCL17 ADRM1 IL10 ABCA1 SLC4A4 SLC7A1 SPHK1 CD69 IL6 IL18R1 PSEN1 RIPK2 TIMP1 PLAUR TLR3 OSM SEMA4D IL10RA SELL TNFAIP6 AHR HIF1A PDPN
Column: 41598_2022_14323_MOESM4_ESM.xlsx-Sheet1-Table_S3_Univariate_Cox_analysis_based_on_inflammation_related_genes_IRGs_in_meta-GEO_and_TCGA_cohorts
Caption: Cox analysis were respectively performed for the IRGs in the two LUAD cohorts (Table **S3**)  Supplementary Table S3

Genes (53): PCDH7 DCBLD2 P2RX4 SERPINE1 BEST1 NMI BTG2 PIK3R5 MYC CCRL2 PSEN1 SCARF1 GNAI3 GP1BA PVR GPC3 MEP1A FFAR2 IL10RA SEMA4D PTPRE TNFSF9 CCR7 NMUR1 KCNA3 SLC11A2 ADM GABBR1 IL1A P2RX7 MMP14 CSF3R TLR2 ACVR2A SPHK1 EREG CD69 CXCR6 ATP2B1 RNF144B IL7R LCK IL18RAP ACVR1B TPBG RIPK2 CCL20 SLAMF1 CD70 LTA TNFSF15 ITGA5 PLAUR
Column: 41598_2022_14323_MOESM4_ESM.xlsx-Sheet1-Unnamed_6
Caption: Cox analysis were respectively performed for the IRGs in the two LUAD cohorts (Table **S3**)  Supplementary Table S3

Paper: PMC9203558
